Paper: PMC10671314
Gene lists read by software from the paper's tables and supplementary files (Rummagene). Names were converted to human gene symbols, whatever the organism studied; row order is not kept.

Column: ijms-24-16057.nxml--Genes
Genes (24): S100A11 RUVBL2 ART3 SNRPB PA2G4 CNBP RTRAF ANP32E RPN2 IPO5 STRAP AP2B1 ARHGDIA PSMA5 EEF2 NPEPPS CLTC U2AF2 PTMA ACAT2 CAPS PCBP2 ANXA2 CFL1
